Paper: PMC11593837
Gene lists read by software from the paper's tables and supplementary files (Rummagene). Names were converted to human gene symbols, whatever the organism studied; row order is not kept.

Column: ijms-25-11941.nxml-Table_1-Biomarker_Target
Genes (5): CHI3L1 GFAP MAOB S100B TSPO
